Source: Rummagene, which extracts columns of genes from supplementary tables. Genes are given as human symbols even where the study used another organism, and not in the table's order.

Genes (18): TP53, VEGFA, MAPK3, EGFR, MAPK8, STAT3, MYC, JUN, SRC, IL6, CCND1, EGF, INS, MAPK1, PTEN, ESR1, AKT1, TNF
Column: IJPharm-54-110.nxml--Target
Caption: Rujiling capsule in the treatment of breast hyperplasia, as represented in Figure 3 and **Table 2**  Characteristic parameters of the major core target networkTP53AKT1STAT3EGFVEGFAEGFRINSIL6MAPK8MAPK1CCND1JUNMAPK3SRCESR1MYCTNFPTEN

Paper: PMC9249152
